Paper: PMC8502177
Gene lists read by software from the paper's tables and supplementary files (Rummagene). Names were converted to human gene symbols, whatever the organism studied; row order is not kept.

Column: 41419_2021_3983_MOESM7_ESM.txt--Gene
Genes (920): NIBAN2, TNFRSF12A, CDC42EP1, COL3A1, SPSB1, IFI44, HSPB2, SYNGR1, LAMB1, IFIT2, ADAMTS1, ITIH5, TGFBR2, PPARGC1B, LY96, SRSF3, MSX1, COPZ2, SLC2A4RG, MBP, PRAG1, PTPRC, CCDC9B, FCGBP, RIN3, LTBP3, RORB, WEE1, SCAF11, HEXA, POSTN, LTBR, HCK, SCN9A, CLDN1, FBXO32, SYTL2, ZPBP, SLC67A1, COL2A1, TNFAIP8, WFDC2, FSD1L, RGS19, CSTA, ENDOD1, TMT1B, FAM20A, IFI44L, ITPRIPL2, COL4A2, EXOC4, EVI2B, CHI3L1, HSD17B11, FUT3, CHST11, CYBA, NEFL, SCRG1, CHST14, MBNL2, KCTD12, HOPX, GPC3, DSG2, IRF1, DAO, SBSPON, APOBEC3G, GPX8, GBP3, FAM43A, RNASE6, DACT2, TNFRSF10B, EMP3, OXTR, RHO, MAK, TAGLN2, ATP5PD, SFRP4, PCMTD2, SLC35D2, MSR1, BACE2, CYP27B1, MTMR11, PABPC1L, TSPAN4, LRRC39, HSPB7, TMC6, SYK, SHB, PLP2, RGR, SLC7A9, HAVCR2, RASSF5, RTBDN, MX1, GXYLT2, LMO2, CASP6, PSMB10, HLA-DPA1, LAYN, LAPTM5, LYZ, TNIP2, ICAM1, RASL10A, FZD7, CIMAP3, TLCD3A, ADAM28, PKNOX2, ALDH1A3, MYC, CASP4, TRAF5, RNF135, KCNJ14, CPXM1, PFKFB2, PMAIP1, MAPKAPK3, TRIM6, PDPN, MCHR1, CLEC7A, ELSPBP1, LAMC1, CAPG, CYP1B1, RIGI, LTBP1, PLK2, LRP10, CYP26A1, USP2, FRMD8, CYB5R2, OAS1, PPM1E, CACNB2, LCP1, PTCHD1, VWA1, RARRES1, KIAA0930, CHSY3, IFITM1, LGALS1, IGFBP5, DCX, NLN, C1RL, LGALS12, S100A9, HLA-G, NEK6, FXYD5, LTF, CX3CR1, SH3BGRL3, ITPKB, ANG, FOSL2, TMEM45A, FRMD3, CLSPN, KRT19, STC1, NEK5, RBP7, ADORA2B, HLA-F, CEBPD, CCL2, TBC1D2B, CSF1R, SLC22A4, PMP22, RNF130, PYCARD, CD151, NMI, TRIM22, CALHM6, SLC16A2, KDELR3, ITGA7, LDLRAD3, IFIT3, CAVIN1, CH25H, PDLIM4, DPYD, CASP1, CFB, GPNMB, MTMR7, LAMP2, GIPC3, TPM2, TIGD4, MCUR1, ITGA3, MGST1, MEF2C, OAS3, TREM2, AGRN, OPN3, TIMP4, SPAG4, PGPEP1, NFKBIZ, CHST7, STAT6, PIWIL1, DRD4, LXN, CD37, PANX1, SLCO2B1, SCARA3, FRMPD4, MYO3A, PPIF, BTN3A1, ADGRG1, ADAP2, SYNJ2, TNFSF10, TENM4, CTSS, MXRA5, NXNL1, PLBD1, PVALB, C20orf141, ELK3, DOCK2, C1orf53, FYB1, OLFM2, SLC9A9, VCAM1, IGFBP2, APOL6, FAM114A1, GMDS, ABCC3, TNFSF13B, S100A4, C5orf46, SLC75A1, SGSM1, MFNG, RUNX2, TLN1, MS4A6A, SLC24A1, ARPC1B, COL6A2, SNCAIP, PTGFRN, FPR1, CA14, TGFBR3, ACOX2, RS1, COL4A1, MITF, DDB2, SLA, FUCA1, LAMA5, PLEKHA4, PDE4DIP, DAAM2, ITGA2, PPP3R1, DACT1, MAP4K1, TENT5B, SCGB1D2, RNASE4, OPN1SW, TMPRSS3, CAMSAP1, FBXO22, ARHGDIB, IER3, RHOU, PARP12, RSPH9, TIMP2, CD274, TLR3, BDNF, HCLS1, PPL, GUCA1C, TMEM144, PPP1R3B, COL5A2, YPEL2, CFD, GLIPR2, PALD1, FBP1, ZYX, SRL, SERPINB9, GALNT10, ISG15, GPR27, TPD52L1, EPHB2, NPAS3, DOCK11, ARHGAP9, SCIN, PPEF2, CXCL10, VCAN, DCN, LHX9, DENND3, NETO2, SEMA5B, MS4A4A, TGFBI, OLFML3, LFNG, RHOJ, SPTBN5, PLPP2, LEAP2, FGD2, CCN2, PLTP, MVP, PCSK5, CLDN11, ALOX5, NCKAP1L, MXRA8, ADM, FCGRT, ACP6, CMTM3, C4orf46, SLC47A1, VWA5A, IQGAP1, FAIM, CBS, PAIP2B, MAN2A1, MAN2B1, B2M, COL27A1, ANO3, RAP2B, SYT12, IFI27, RAB27A, BLNK, ANK2, SPINK4, GLMP, SELL, AIF1, RDH8, NAAA, FCGR2A, PKHD1, TNFRSF1B, ABRACL, DCDC2, NT5E, REEP6, HLA-C, ANGPTL4, CD74, SNX7, MYD88, IRF8, CTSZ, CTSV, SULF2, PLAT, FCER1G, LOX, ZCCHC24, FGL2, COL8A1, SLC35F4, XAF1, SERPING1, HMOX1, TMEM176A, COBLL1, FBLN2, LRP2BP, SYNGR2, RHOG, TPGS2, IDE, ADCY7, MRLN, FN1, TLR2, SOCS3, TMEM123, CST6, FGFR2, MMP2, TSPO, CCNL1, SAMD9L, MAP2, HLA-DOA, PLXNC1, STXBP6, S100A6, SP110, LHFPL2, EMP1, SLC27A2, HLA-DRA, ANXA3, RILPL2, SLC43A3, CLIC1, PRPS2, RAB18, TLR1, FOLR1, RPGRIP1, CCR5, ADGRA2, PSMB8, CD99, HGF, PDZD2, C1QA, RAC2, TRPC3, SERPINH1, RGS10, SEMA3C, TRIM56, SLC66A3, ANXA2, CASQ1, RGS20, PPM1N, TENT5C, OSMR, TNFRSF1A, FCGR2C, PDGFC, TRIM14, SYDE2, CNGB1, C1S, HAMP, SAMD9, FAT1, NUPR1, MDK, GIPR, LTBP2, SLC1A2, MYL9, RAB13, ST6GAL1, CD86, HLA-B, GPR88, LMNA, TLE4, HLA-DMB, EFEMP2, KCNH8, CCNA2, S100A11, NOX4, CHST15, VAMP5, HLA-A, MAFB, DIO3, PRKRA, IRF6, CADM2, SLAMF8, SLC2A10, SLC2A11, WNT5A, DIO2, CLIC6, C2, JAK3, LCP2, WWTR1, IGFBP6, TPST1, CMBL, APOC1, HAPLN3, C3AR1, CP, MAF, TP53, SCAPER, EHD2, OLFML2B, THSD7B, WLS, MYO3B, AEBP1, IL18BP, MYCN, COLGALT2, STAT1, TTLL5, ITGB4, LOXL1, RSAD2, OGFOD3, GLS, EML2, IGFBP7, CD24, RGS9BP, NIBAN1, ABCA4, BMP7, LRP5, IRAG2, CNKSR2, SPRY4, COL4A3, CITED1, CPNE2, ANXA11, PCDH18, RNASE1, ANXA1, OSBP2, SERPINE1, CD44, PTTG1, TRIM21, GRTP1, PTGER4, NCF2, FOSB, PLAAT4, ERN1, NAT16, SSX2IP, CCL5, DLGAP2, ACTA2, ALOX5AP, TEAD4, QSOX1, EMP2, RBM47, MGP, C1QC, APOL4, PCDHB7, PDE6C, SYNPO, HLA-DQB1, EPB41L4B, EXOC6, CCR1, IFIH1, RAP1GDS1, DCHS1, BTN3A2, THBS1, CARD16, BLACAT1, CA12, PLA2G5, BTG3, ERICH5, PHLDA1, PLXND1, SLC6A6, CD163, GFAP, RSU1, TESC, SERPINB1, IFI6, VSIR, FBLN5, PDLIM2, IFI16, LYPD1, KRT18, CXCR4, COL5A1, GBP1, S100A16, CARTPT, CD53, BICC1, VAMP8, EVC, KRABD2, TDRD6, CYBB, CD84, ELL2, IL17RA, CDC42EP5, NEGR1, RRAS, GMFG, SLC44A3, PDE4D, CABP7, CAMK2G, FABP5, GALNT15, ASS1, IMPA2, ZMYND19, C1R, EFNA1, KISS1R, PPP1R18, FAM43B, FAH, EIF4EBP1, H2BC12, TAC1, CMTM7, TMEM74, LAMA3, ITGAM, SP100, CHI3L2, TIMP1, ARHGEF6, LACC1, IER5L, DSC2, LRATD1, EGR2, NR4A1, ALCAM, MTFR1, TGFB1, FGFBP2, HLA-DMA, NPL, CD14, RASSF3, COL8A2, TAPBPL, B3GNT9, TGFB1I1, LY75, DCST2, STEAP3, FBN2, CLMB, STEAP4, KCNB1, ISYNA1, PDGFD, ANKRD18A, TIFA, NYNRIN, SQOR, CYFIP1, PDE10A, AFAP1L1, RPRD1A, DNAH2, PTGIS, CAV1, S100A8, UCKL1, NHSL3, SLC7A7, SFRP1, ADORA3, NPVF, LILRB2, ETV6, HSPA2, TMEM51, C1QB, EFEMP1, CD300A, CTSO, SDK2, PROS1, TSPAN18, SMAD1, GMPR, APBB1IP, MRC1, WASF2, CD93, GPR34, GIMAP4, DRAM1, HCN1, IRF9, FCGR2B, SORBS1, PARP14, SRD5A3, PLCXD2, IL10RA, SHISA5, SPATA13, TLCD5, GNB4, PAPPA2, CXCL16, CDK6, IFI35, KCNJ13, PREX1, CARHSP1, GLIPR1, CFI, CRX, RAB32, SUSD2, MR1, MOXD1, TNFRSF11B, CDKL3, NRP1, ITGA4, ITGB2, LY86, BHMT2, VRK3, PLAUR, JAG1, VSIG4, CXCL2, COL1A2, SERPINA3, GABRB1, HIP1, HLA-DRB4, ZNF217, STRA6, KREMEN1, CRTAP, FAM20C, AGPAT4, IL18, PAQR4, SLC4A7, MAP3K20, TGM2, ARSD, TYROBP, TPM1, GNAT2, IGFBP3, C3, SSPN, STAB1, DUSP1, GDF11, MYO1F, LST1, NFATC1, PDE6A, CORO1A, SAMHD1, CABP4, BOK, RAB29, TTC39C, CRISPLD1, SLC2A5, RNASET2, NINJ1, NES, SLC39A4, CTHRC1, TMEM255A, ARR3, ACKR3, CCND1, GIMAP6, WFDC10B, PARP9, CYBRD1, ID1, PRUNE2, MYOF, TSPAN14, SMIM24, FOLR2, HNMT, FLNA, TMEM64, MFAP4, PSRC1, NLRC5, PDE6G, HLA-E, S100B, INPP5D, SPIDR, ESRRB, CTSC, ARHGAP30, SFRP2, ITPRIP, FNDC1, MAP3K7CL, CEBPA, KIRREL1, FAS, PCYT1B, PLAAT3, VAT1, AGPAT3, MAOB, BST2, CELSR1, ENPP2, CPVL, SLC39A5, TBC1D1, KRT7, TSKU, IGSF5, F13A1, SYNJ1, CC2D2A, B3GALT5, COL18A1, TAP1, SERPINA1, SOCS1, ZC3HAV1, CCDC80, AOC3, CHST3, TMEM176B, HTATIP2, COL1A1, NGFR, MARCO, IL17RD, GBP2, CNR1, UNC5B, TRIM69, TYRP1, BTN3A3, FAM110C, RWDD2B, KLHL34, RGS4, LAIR1, P2RX7, SLC47A2, FSTL3, ANTXR1, CASZ1, TUBB6, CHPF, SRGN, DTX3L, UBAP1L, ZBTB42, PSMB9, GAP43, USH2A, SLPI, TNC, GUCY2F, IFITM2, AFF1, LMOD1, PRSS23, DDR2, PTH2R, GLMN, BCO2, CLEC2B, MS4A7, RDH12, LIF, EPS8L2, BCL2A1, CD58, SLIT3, IL4I1, LOXL4, FBN1, MTHFD2
